Paper: PMC11617780
Source: Rummagene, which extracts columns of genes from supplementary tables. Genes are given as human symbols even where the study used another organism, and not in the table's order.

Column: mmc2.xlsx-Table_S3-Supplementary_Table_3_Univariate_Cox_Regression_Analysis_of_SUV39H1_related_genes; mmc2.xlsx-Table_S4-Supplementary_Table_4_Multivariate_Cox_Regression_Analysis_of_SUV39H1_related_genes
Genes (5): CCL20 CCL7 CSF2 CXCL6 FDCSP

Column: mmc2.xlsx-Table_S10-Supplementary_Table_10_Analysis_of_differences_between_cell_types
Genes (289): ABI1 ADAM23 ADGRL3 AFAP1L1 AFAP1L2 AGAP1 AKAP12 ALCAM ANKRD28 ANLN ANXA1 ANXA2 ANXA5 APOD APP ARHGAP20 ARHGEF7 ARID4A ARMCX3 ARMH4 ASPM ATCAY ATP2B4 ATP7A ATP9B B2M B4GALNT4 BCAN BCAS1 BCHE BIRC5 BNIP3L BUB1 BUB1B C12orf76 C1orf21 CAMSAP2 CAPN2 CAPN3 CAPS CAV1 CAV2 CBR1 CCDC149 CCDC50 CCNB1 CCND1 CD59 CD63 CDH19 CDK4 CENPE CENPF CENPH CENPW CHD2 CHRDL1 CIRSR CLU CNTN1 COL11A1 COL11A2 COL15A1 COL19A1 COL20A1 COL4A5 COL6A1 COL9A1 COL9A3 CPM CRYAB CSGALNACT1 CSNK1E CSPG4 CTSB DAAM1 DDR1 DIP2A DIPK1A DLGAP5 DOCK1 ELK3 EPHB1 EPN2 ERBB3 ESCO2 ETV1 EVL FABP5 FAM114A1 FAM177A1 FBXO7 FGFBP3 FGFR1 FRY FRZB GCC2 GNAI2 GNG2 GOLM1 GPNMB GRIA2 GRIPAP1 GSN H4C3 HAP1 HES1 HJURP HLA-A HLA-B HLA-C HMBOX1 HMMR ID4 IFI27L2 IGFBP7 INTS3 ITGAV ITGB1 ITIH6 ITM2B ITM2C ITPRID2 JUN KANK1 KHDRBS3 KIAA0232 KIF11 KIF4A KIF5C KIZ KNL1 LAMA4 LGALS3 LIMA1 LNPK LOXL2 LPL LPP LRP1 LRPAP1 LSAMP LY96 LYPD1 LYST MACF1 MAGED2 MAP2 MAP3K1 MAP4K5 MARK3 MATN2 MEF2A MEGF9 MFGE8 MKI67 MMP16 MMP17 MOB1B MR1 MYL6 NBR1 NCAM2 NCAPG NEDD4 NPEPPS NT5E NTRK2 NUCLEOLIN NUF2 NUSAP1 OFD1 OLIG1 OPHN1 OPTN P2RX7 PAPSS2 PBK PBXIP1 PCDH7 PCMTD2 PCSK1N PDE4DIP PDLIM3 PHLDA1 PHYHIPL PIK3R1 PLAT PLEKHA2 PLEKHH2 PMP2 PPFIA1 PPFIBP1 PRC1 PRMT2 PRRX1 PRSS12 PRSS23 PSAP PSD3 PTAR1 PTGDS PTPRZ1 PYGB RAB31 RAB8B RAPGEF2 RBM5 RBPJ RNF128 RNF157 RSRP1 RUFY3 S100A1 S100A10 S100A11 S100A13 S100A4 S100A6 S100B SAMD4A SCARB2 SCD5 SCRG1 SECISBP2L SEMA5A SEPTIN8 SERINC1 SGK3 SGSM1 SH3BGRL SH3D19 SH3PXD2A SLC23A2 SLC26A2 SLC5A3 SLC7A8 SMC4 SNX1 SNX22 SOD3 SORL1 SOX5 SOX6 SPARC SPTAN1 SPTSSA ST3GAL6 SVIL SYT11 SYTL4 TCEAL3 TCEAL8 TFAP2A TFPI THY1 TIAM1 TIMP1 TIMP2 TIMP3 TLE1 TMOD2 TNFAIP6 TNRC6B TNS2 TOP2A TPX2 TRAM2 TRIB2 TRIO TSC22D1 TSPAN7 TSPYL2 TTK TUBA1B TXNIP UBE2C UBE2T UGT2B7 USP9X WLS WSB1 WSCD1 ZCCHC17 ZCCHC24 ZEB2 ZFAND5 ZKSCAN1 ZNF160
